Gene lists read by software from the paper's tables and supplementary files (Rummagene). Names were converted to human gene symbols, whatever the organism studied; row order is not kept.

Genes (127): RDH12, RPL39, PSMA7, SF3B4, U2AF2, EIF3B, RPS28, PSMD2, AFDN, SUPT6H, RPLP2, RPL34, POMP, WBP11, COG1, SNIP1, NFKB2, EIF3C, EBF1, RPL32, SPSB1, SF3A1, RBM8A, RPL31, RPS24, RPS9, PSMD12, RPS3, DCAF1, KIF11, CHMP2A, RPS6, PSMD1, RPLP1, ARCN1, DDX24, RPL17, RPL19, CWC22, RPL6, PSMD8, RPL9, RPL24, RNF115, ATP6V0C, RPL26, RPL21, ADAT1, MYL7, CLTC, RBM25, RPL37A, PRPF38A, AP2M1, PSMD6, ATP6V0D1, COPB2, NUP62, SLC38A12, SF3B5, TRPM7, P2RY6, PSMD14, POLR2A, SF3B1, COPG1, RPL18A, AQR, COPB1, RPS12, RPL27A, RPL38, UBQLN4, ISY1, MDGA1, RPS4X, EFTUD2, RPS13, ARGLU1, RPL23, EIF3E, SOX4, CKAP5, MAN2B2, RPS10, COPZ1, RPS3A, SF3B2, RPL11, RPL5, RPL30, EP400, SNRNP200, RPS23, AURKA, RPS19, NAPA, RNASEK, RPL8, RPL7A, EIF4A3, RPS2, RPLP0, MYLK2, SF3A3, PSMD11, PSMA1, SON, SNU13, PSMD3, RPL35, RPS20, RPL14, PSMD7, TST, RPL10A, EIF3A, RPTOR, SF3B6, RPS27A, RPL7, RPL18, HINT2, UBA52, RPS29, RPS18, SNW1
Column: v1.xml-Table_1-Decreased_HDL_uptake

Genes (44): ENY2, PLIN3, PKDCC, MAGEB2, DCPH1, ERN1, ZNF45, SPRYD7, IL33, FSTL5, ESCO1, TGIF1, DEPP1, BRI3, JAG2, LONP1, ZNF84, SMCO2, SCARB1, ULBP2, PRR3, KCNIP2, IDH3A, MRPL32, PRDM11, PUS7, EGLN2, PET117, ZNF544, ETS1, ANAPC15, CCT7, CDC37, ENPEP, PCDH9, ZC3H4, PROX1, CCDC77, INTU, ZNF138, KLHL25, TGFBR1, DSN1, YOD1
Column: v1.xml-Table_1-Unnamed_4

Paper: PMC13475002
